Paper: PMC10562281
Source: Rummagene, which extracts columns of genes from supplementary tables. Genes are given as human symbols even where the study used another organism, and not in the table's order.

Column: 405_2023_Article_8110.nxml--Gene_rearranged_or_mutated
Caption: [6]. The most potential immunohistochemical biomarkers for underlying molecular changes are presented in Table **3**  Potential biomarkers in salivary gland tumours [11, 14]NR4A3MYB~ 14%CRTC1AR29–35%NTRK (primarily ETV3-NTRK3 fusion)CTNNB1PLAG110–20%
Genes (6): AR CRTC1 CTNNB1 MYB NR4A3 PLAG1
